Gene lists read by software from the paper's tables and supplementary files (Rummagene). Names were converted to human gene symbols, whatever the organism studied; row order is not kept.

Genes (95): RNASE4 MAP1B CKB PGAM1 COXFA4L2 SPAG4 CLIC3 PGM1 CAVIN1 GCHFR PFKFB4 FOXD1 BNIP3 H4C8 H2BC5 CCNG2 SLC2A1 ANGPTL4 ADORA2B FAM162A BHLHE40 SCNN1G PPFIA4 AKAP12 NPTX1 TMEM45A NDRG1 PFKP GPI P4HA1 HLA-A LDHA VPS37D KDM3A PGK1 HK2 ANG HILPDA TINF2 BNIP3L P4HA2 ANKZF1 ERO1A INSIG2 RAB31 KISS1R HBA2 PLOD1 ARID3A TMEM74B NUDT18 CITED2 MST1 SAP30 NREP DSP SCD CRABP2 ISG20 ANKRD37 ALDOA RIMKLA VEGFB ZNF395 GBE1 EGLN1 SMYD2 POFUT4 WSB1 PLOD2 PFKFB3 DDIT4 PGAM4 ALDOC TNFRSF19 DPYSL4 PKM WDR54 MKNK2 RASSF2 SPRY1 ENO2 STC1 HFE PLEKHA2 LOX TUBB3 SOX4 VKORC1 STC2 ADM HLA-B FSCN1 SLC16A3 CIART
Column: ADVS-12-e10602-s001.docx-2-Supplementary_Table_S4_Gene_lists_1

Paper: PMC12667479
